Gene lists read by software from the paper's tables and supplementary files (Rummagene). Names were converted to human gene symbols, whatever the organism studied; row order is not kept.

Genes (33): ABCC2, CD276, CD34, DVL3, EGFR, GLI2, GPX3, HDAC8, HEYL, HMGA1, HOXA1, HOXA10, HOXB5, IGF2, LLGL1, NR4A3, ORMDL3, PAK1, PDLIM5, PLCG1, PPP2R2A, PRICKLE2, PTK2, PTPRB, RAB23, SOCS3, SRCIN1, STAT3, TREM2, TRIM8, XBP1, YAP1, YWHAZ
Column: cancers-15-04915.nxml--Target_Gene
Caption: miR-665 was found after addition or knockdown of some drug or a protein. In **Table 1**  Genes targeted by miR-665ABCC2AKT/AKT3B7-H3Caspase3CD34C-MYCCRIMIDiaphanous Homolog1DVL3EGFRERK and ERK1/2EXT1/4FAKGLI2GPX3HDAC8HEYLHIPPOHMGA1HMGB1/3HOXA1HOXA10HOXB5IGF2LIMLLGL1MAPK/ERKNR4A3ORMDL3PAK1PLCG1PPP2R2APRICKLE2PTPRBRAB23SAMD1/2/3SH3LASP1SNALSOCS3SRCIN1STAT3TGF-bR1/2TREM2TRIM8VEGF-αWnt5a/b-cateninXBP1YAP1YRNA-hY4YWHAZ

Paper: PMC10605552
